Paper: PMC6540999
Gene lists read by software from the paper's tables and supplementary files (Rummagene). Names were converted to human gene symbols, whatever the organism studied; row order is not kept.

Column: v1.xml-Table_3-Target_molecule
Genes (6): CCL2, CD274, CXCL5, FOXP3, MT-CO2, TGFBR2
